Paper: PMC13626482 (part 4 of 5)
Source: Rummagene, which extracts columns of genes from supplementary tables. Genes are given as human symbols even where the study used another organism, and not in the table's order.

Column: JEV2-15-e70353-s005.xlsx-Supplementary_Data_-_Table_ST4-Dendritic_cells_1799
Genes (1769): ABHD15, ABHD17A, ABI3, ABTB2, ACER1, ACOT7, ACRBP, ACSBG1, ACSS2, ACVRL1, ACY3, ADA, ADAM15, ADAM19, ADAM8, ADAMTS4, ADAP2, ADAT3, ADCY7, ADGRD1, ADGRE1, ADGRE5, ADGRG3, ADGRG5, ADISSP, ADORA2B, ADSS2, AEBP1, AFF3, AFMID, AGAP2, AHCTF1, AIF1, AIFM3, AJM1, AK4, AK5, AKAP13, AKAP19, AKAP5, AKNA, ALAS2, ALCAM, ALDH2, ALDH3B1, ALDH7A1, ALG1L2, ALOX12, ALOX15B, ALOX5AP, AMIGO3, AMPD2, ANAPC5, ANG, ANK1, ANKRD11, ANKRD53, ANKRD65, ANTKMT, ANXA1, ANXA2, ANXA2R, ANXA8, ANXA8L1, ANXA9, AOAH, AP1S2, AP1S3, APBB1IP, APOA1, APOBEC3G, APOBEC3H, APOC1, APOL4, APP, AQP10, ARG1, ARHGAP18, ARHGAP24, ARHGAP30, ARHGAP31, ARHGAP4, ARHGAP45, ARHGAP6, ARHGAP9, ARHGDIB, ARHGEF1, ARHGEF10L, ARHGEF4, ARID3A, ARL4C, ARL5C, ARMCX1, ARMCX6, ARMH1, ARMH3, ARPC1B, ARPIN, ARPP21, ARRB1, ARRDC4, ARSB, ASAP1, ASB13, ASB9, ASGR1, ASGR2, ASIP, ASPH, ASPHD2, ASS1, ATF3, ATF5, ATG101, ATG7, ATOSB, ATP13A2, ATP6V0B, ATP6V1A, ATP6V1B2, ATP9A, AVEN, AXL, AZIN2, B4GALT1, BAIAP2, BANP, BATF3, BCAT1, BCKDK, BCL11A, BCL2L11, BCL7A, BEND6, BGLAP, BICDL1, BICRAL, BID, BIK, BIN2, BLNK, BLVRB, BORCS5, BORCS6, BORCS8-MEF2B, BPIFB3, BPNT2, BRCA1, BRD1, BRF1, BSPRY, BST1, BST2, BTLA, BTN3A1, BTN3A2, BTN3A3, C11orf21, C12orf75, C12orf76, C16orf54, C19orf33, C19orf38, C1orf54, C1orf56, C22orf15, C2orf81, C4BPB, C5orf34, C7orf25, C9orf72, CA5B, CACNA1F, CACNA2D4, CADM1, CADM4, CALCRL, CAMK2D, CAMKK2, CAPG, CARD11, CARD19, CARD6, CARMIL2, CASP8, CASTOR2, CAVIN3, CBFA2T3, CBLB, CBLN3, CCDC102B, CCDC183, CCDC186, CCDC188, CCDC50, CCDC69, CCDC85B, CCDC88A, CCDC88C, CCL17, CCL22, CCL3, CCL4, CCL4L2, CCL5, CCND1, CCND3, CCNY, CCR10, CCR2, CCR7, CCR9, CD101, CD14, CD163, CD180, CD1A, CD1B, CD1C, CD1D, CD1E, CD2, CD207, CD209, CD22, CD226, CD244, CD247, CD28, CD2AP, CD300A, CD300LB, CD300LF, CD302, CD33, CD36, CD37, CD38, CD3D, CD3E, CD3G, CD4, CD40, CD48, CD5, CD53, CD6, CD68, CD69, CD7, CD72, CD74, CD80, CD83, CD86, CD8A, CD8B, CD93, CD96, CDC42EP1, CDC42SE1, CDC6, CDCP1, CDH1, CDH23, CDK2AP1, CDK9, CDKN1A, CDKN2D, CDYL, CEBPA, CEMIP2, CENATAC, CEP128, CEP78, CERS6, CERT1, CES1, CETP, CFAP119, CFAP251, CFP, CGAS, CHADL, CHAF1A, CHCT1, CHML, CHPF, CHST12, CIB2, CIBAR1, CIITA, CIMAP1B, CIROZ, CKS2, CLCN3, CLCN5, CLDN23, CLEC10A, CLEC12A, CLEC1A, CLEC1B, CLEC2B, CLEC2D, CLEC4A, CLEC4C, CLEC4G, CLEC6A, CLEC7A, CLEC9A, CLECL1, CLIC2, CLIC3, CLN8, CLPB, CMC1, CMIP, CMKLR1, CMTM5, CNOT6L, CNP, COBL, COBLL1, COL24A1, COL26A1, COL9A2, COPA, CORO1A, CORO1C, CORO7, COTL1, COXFA4L3, CPED1, CPM, CPPED1, CPVL, CR2, CRACR2A, CREB3L2, CREG1, CREM, CRIM1, CRIP3, CRLF2, CRTAM, CRTAP, CRYBG1, CRYBG3, CRYM, CSF2, CSF2RA, CSF2RB, CSK, CSKMT, CSNK1E, CST3, CST7, CSTA, CTBP1, CTDP1, CTNND1, CTNS, CTSA, CTSB, CTSH, CTSS, CTSV, CTSW, CTTNBP2NL, CUEDC1, CUX2, CX3CR1, CXCL16, CXCL8, CXCR1, CXCR2, CXCR3, CXCR4, CXXC5, CYB561A3, CYBA, CYBB, CYBC1, CYBRD1, CYFIP1, CYP2E1, CYP2S1, CYP46A1, CYRIB, CYSLTR1, CYTH4, CYTIP, CYYR1, DAB2, DACH1, DAPK1, DBN1, DBNDD2, DCLRE1A, DCLRE1B, DCPS, DDO, DENND11, DENND1A, DENND1C, DENND2D, DEPP1, DEPTOR, DERL3, DGKG, DHRS3, DIPK1B, DIPK2A, DLX2, DNAAF8, DNAJB5, DNAJC12, DNASE1L3, DNTTIP1, DOCK2, DOCK7, DOCK8, DOK2, DOP1A, DOP1B, DPCD, DPP4, DPPA4, DPYSL2, DRAXIN, DRC10, DRC8, DSE, DST, DTHD1, DTX4, DUSP2, DUSP22, DUSP3, DUSP5, DYNLT2, DYNLT2B, DYRK3, E2F7, EDAR, EDDM13, EFHC1, EFHD2, EFNB1, EGFL7, EGLN3, EHF, EIF2AK4, ELAPOR1, ELOVL3, EMB, EMC3, EMP1, ENG, ENHO, ENKD1, ENPP4, ENTPD1, ENTPD3, ENTPD7, EOMES, EP400, EPB41L1, EPDR1, EPHA2, EPHB1, EPHX3, EPS8L2, ERBIN, ERICH5, ERLN, ERN1, ERO1B, ETS1, ETS2, ETV2, ETV6, EZR, F13A1, F2RL3, F8A3, FABP4, FADS1, FAM110A, FAM114A1, FAM117A, FAM151B, FAM174B, FAM221B, FAM43A, FAM53B, FAM81A, FASLG, FBLN2, FBRSL1, FBXL5, FBXO16, FBXW11, FCER1A, FCER1G, FCGR1A, FCGR2B, FCGR3A, FCGR3B, FCGRT, FCHO1, FCMR, FCRL3, FCRL6, FERMT3, FES, FEZ2, FGD2, FGD3, FGD4, FGFBP2, FGL2, FHIP1A, FHL1, FILIP1L, FKBP1A, FKBP1C, FKBP2, FLNB, FLT3, FLVCR2, FMNL1, FMNL3, FNIP2, FNTB, FOLR2, FOSL1, FOSL2, FOXRED2, FPR3, FSCN1, FSD1, FTL, FUT7, FXYD2, FXYD7, FYB1, FYN, FYTTD1, FZD2, FZD3, GAA, GAB3, GAL3ST4, GALNS, GALR2, GAPT, GAREM1, GARNL3, GAS2L1, GAS2L3, GAS6, GASK1B, GATM, GBP5, GCNA, GCSAM, GEM, GET1-SH3BGR, GFI1, GFI1B, GFRA2, GGH, GGTA1, GHRL, GLCE, GLIPR1, GLT1D1, GM2A, GNA12, GNA15, GNAZ, GNG11, GNG2, GNG7, GNLY, GOLM1, GOLM2, GP1BA, GP6, GP9, GPD2, GPER1, GPM6B, GPR132, GPR141, GPR174, GPR183, GPR33, GPR35, GPR39, GPR65, GPR68, GPR84, GPRC5C, GPSM3, GPX1, GRAMD1B, GRAMD2B, GRAMD4, GRAP2, GRIP1, GRK2, GRK3, GRM8, GRN, GSDME, GSTM5, GSTO1, GTF3C1, GTPBP2, GUCA1A, GUCY1A1, GUCY2D, GZMA, GZMB, GZMH, GZMK, GZMM, H1-0, H1-10, H1-3, H1-4, H1-5, H2AC11, H2AC12, H2AC15, H2AC17, H2AC20, H2AC25, H2AJ, H2AX, H2AZ2, H2BC15, H2BC3, H2BC6, H3-3B, H3C1, H4C11, H4C16, H4C4, H4C5, H4C8, HAAO, HACD4, HAMP, HARS1, HAVCR2, HBA1, HBA2, HBB, HBD, HBEGF, HBG1, HBG2, HCK, HCST, HDAC9, HELB, HELLS, HERPUD1, HEXD, HEXIM2, HFE, HHAT, HHEX, HHLA2, HID1, HIGD1A, HIP1, HIVEP1, HLA-A, HLA-B, HLA-C, HLA-DMA, HLA-DMB, HLA-DOA, HLA-DPA1, HLA-DPB1, HLA-DQA1, HLA-DQB1, HLA-DRA, HLA-DRB1, HLA-DRB5, HLA-F, HMHB1, HMSD, HNMT, HOMER2, HOPX, HOXA9, HPD, HS3ST1, HS3ST3A1, HS3ST3B1, HSH2D, HTR3A, HTR7, HYI, HYOU1, ICAM3, IDH3A, IER5L, IFI30, IFNG, IFNL1, IFNLR1, IGF2BP2, IGF2R, IGFBP3, IGFLR1, IGLL1, IKBKG, IKZF1, IKZF3, IL10RA, IL12RB1, IL12RB2, IL13RA1, IL16, IL17RB, IL17RC, IL18, IL18R1, IL18RAP, IL1RN, IL21R, IL27RA, IL2RB, IL2RG, IL3RA, IL6, ILK, ILRUN, IMPA2, IMPDH1, INAFM2, INPP4A, INPP5D, INSR, INSYN2A, INTS6L, IPCEF1, IQCE, IQCN, IQSEC2, IRAG2, IRAK3, IRF2BP2, IRF4, IRF5, IRF7, IRF8, IRGM, ITGA2B, ITGA4, ITGAD, ITGAE, ITGAL, ITGAM, ITGAX, ITGB2, ITGB3, ITGB4, ITGB7, ITK, ITM2C, ITPRID2, JAK3, JAKMIP1, JAML, JAZF1, JCHAIN, JPH4, JUND, JUP, KANK1, KATNIP, KCNA5, KCNAB2, KCNE3, KCNE5, KCNK1, KCNK10, KCNK13, KCNK17, KCNK6, KCNMB1, KCTD12, KCTD15, KCTD18, KCTD19, KCTD5, KDELR3, KDM1B, KDM3B, KDM4B, KDM5A, KHDRBS2, KIAA0513, KIAA0930, KIF26B, KIF2A, KIR2DL1, KIR2DL3, KIR2DL4, KIR3DL1, KIR3DL2, KIR3DL3, KIRREL3, KIT, KLF2, KLHL13, KLHL33, KLK1, KLRB1, KLRC1, KLRC2, KLRC3, KLRC4, KLRD1, KLRF1, KLRF2, KLRG1, KLRK1, KMO, KPTN, KRT5, KRT71, KRT8, KRT86, KYNU, LACC1, LAG3, LAIR1, LAMP3, LAMP5, LAMTOR1, LAPTM5, LAT, LAX1, LAYN, LCK, LCNL1, LCP1, LDLRAD4, LDLRAP1, LFNG, LGALS12, LGALS2, LGALS3, LGALSL, LGMN, LGR6, LHFPL2, LHFPL6, LILRA4, LILRB1, LILRB2, LILRB4, LIMCH1, LIMD2, LIME1, LIMS1, LIPA, LLGL2, LMNA, LMO2, LPAR5, LPXN, LRMDA, LRP1, LRRC14B, LRRC25, LRRC26, LRRC34, LRRC36, LRRC8C, LRRK1, LSM1, LST1, LTB, LTBR, LTK, LTO1, LY6G5B, LY6G5C, LY6G6F, LY75, LY86, LY9, LYPD3, LYZ, MACROH2A2, MAD2L1BP, MAG, MAGED4B, MALT1, MAN2B1, MANBA, MANF, MAP1A, MAP2K6, MAP3K2, MAP3K20, MAP3K7CL, MAP3K8, MAP4K1, MAP7, MAPKAPK2, MAPKAPK3, MARCHF1, MARCHF6, MARCHF7, MARCHF9, MARVELD1, MATK, MAX, MCC, MCOLN2, MCTP1, MCTP2, ME3, MECOM, MED12L, MED26, MEF2C, MEIS1, MEST, METRNL, MFNG, MFSD1, MFSD2A, MGLL, MGP, MGST1, MGST2, MICB, MIDEAS, MIF4GD, MILR1, MITF, MLH3, MMD, MMP11, MMP23B, MMRN1, MND1, MOB1B, MOB3B, MOB3C, MOXD1, MPEG1, MPP1, MPZL2, MRC1, MRTFA, MS4A4A, MS4A4E, MS4A6A, MSANTD3, MSC, MSLN, MT1E, MTHFD1L, MTMR11, MTMR6, MTPN, MTURN, MYB, MYBL1, MYBL2, MYBPH, MYCL, MYL11, MYL4, MYL6B, MYMX, MYO1E, MYO1F, MYO1G, MYO7B, MYOF, MYOM2, MZB1, N4BP2, N4BP2L1, N4BP3, NAAA, NAGA, NAGK, NAIP, NANOG, NAPSA, NAV1, NBPF20, NCBP2AS2, NCF1, NCKAP1L, NCOA4, NCR1, NCR2, NCR3, NDN, NDRG2, NDST1, NECTIN1, NEK8, NEMP2, NGFR, NHERF2, NHSL2, NIBAN3, NID1, NIPA1, NKG7, NLN, NLRC3, NLRC4, NLRC5, NLRP3, NLRP7, NME8, NMUR1, NOD2, NOPCHAP1, NOTCH2NLA, NPC1, NPC2, NPEPL1, NR3C1, NR4A2, NR4A3, NREP, NRGN, NRP1, NRROS, NSMF, NT5C3A, NT5DC2, NTM, NUDT16, NUDT17, NUP210, NUP42, OAF, OASL, OAZ1, OBI1, OBSL1, OCRL, ODC1, OFD1, OGA, OGT, OLFM1, OLFML3, OLR1, OPN3, OPRL1, OR1R1, OR2B6, OR3A3, OR4D1, OR5B21, ORAI1, OSBPL5, OSCAR, OTOA, OTUD5, OTULIN, OTULINL, OXGR1, P2RX1, P2RX7, P2RY1, P2RY10, P2RY12, P2RY14, P2RY6, P2RY8, P3H2, PABIR2, PACSIN1, PADI4, PAFAH1B2, PAK1, PALD1, PAPLN, PAPSS2, PARM1, PARP10, PARP15, PARP8, PARVB, PARVG, PATL2, PAXX, PBX3, PBX4, PCDHGC3, PCNT, PCNX1, PCNX4, PDCD1LG2, PDGFD, PDIA5, PDILT, PDK4, PDPN, PDXP, PDZD4, PDZRN3, PEAK3, PF4, PFKFB2, PGBD1, PHACTR1, PHETA1, PHEX, PHF20L1, PHLDA2, PHYHD1, PID1, PIK3CD, PIK3CG, PIK3R1, PIK3R5, PINLYP, PJVK, PKIB, PLA2G12A, PLA2G2D, PLA2G4A, PLA2G7, PLAAT2, PLAAT3, PLAAT4, PLAC8, PLAU, PLB1, PLBD1, PLCB2, PLCB3, PLCB4, PLCXD2, PLD4, PLEK, PLEKHA2, PLEKHD1, PLEKHG4, PLEKHG4B, PLEKHG6, PLEKHO2, PLOD3, PLS3, PLVAP, PLXDC2, PLXNA4, PLXNB2, PMEPA1, PMP22, PNOC, POLB, POLG, POLR1F, POLR1G, POLR1H, PON2, PPARA, PPBP, PPCDC, PPL, PPM1A, PPM1F, PPM1J, PPP1R14A, PPP1R14B, PPP1R15A, PPP1R2C, PPP2R5C, PPP6R1, PPT1, PPY, PRAM1, PRDM1, PREX1, PRF1, PRKCA, PRKCD, PRKCH, PRKCQ, PRKX, PRMT2IP, PROC, PRORP, PRR3, PRR7, PRRG2, PRXL2A, PRXL2C, PSMC3IP, PSRC1, PSTPIP1, PSTPIP2, PTCRA, PTGDR, PTGDS, PTGER2, PTGER4, PTGES3L, PTGES3L-AARSD1, PTGIR, PTGR1, PTGS1, PTK7, PTPN1, PTPN12, PTPN18, PTPN22, PTPN7, PTPRC, PTPRE, PTPRM, PTPRS, PVR, PYCARD, PYCR1, PYCR2, PYHIN1, QPRT, R3HDM4, RAB13, RAB15, RAB27B, RAB29, RAB30, RAB31, RAB32, RAB34, RAB37, RAB40B, RAB7B, RAB8A, RAC2, RAD51AP1, RAMP2, RANBP2, RARG, RARRES2, RASA3, RASA4B, RASAL3, RASD1, RASGEF1B, RASGRP1, RASGRP2, RASSF1, RASSF4, RASSF5, RASSF8, RBIS, RBM12, RBM38, RBM47, RBMS3, RBPMS, RELB, RELCH, RELL1, REPIN1, RESF1, RETN, RFPL4A, RFPL4AL1, RGL4, RGPD2, RGS10, RGS16, RGS18, RGS19, RHEBL1, RHOH, RHOQ, RILP, RIMS3, RIN3, RINL, RIOX1, RIPOR1, RIPOR2, RNASE1, RNASE6, RNF11, RNF125, RNF130, RNF144B, RNF166, RNF8, RNH1, RNPEP, RO60, ROGDI, RPA1, RPGRIP1, RPP25, RPS6KA4, RPS6KL1, RRBP1, RREB1, RRM2B, RSPH1, RSU1, RTKN, RTN1, RTN2, RTN4RL2, RUBCN, RUBCNL, RUFY1, RUNX2, RUNX3, RYR1, S100A10, S100A13, S100A3, S100A4, S100A5, S100A8, S100A9, S100B, S100Z, S1PR4, S1PR5, SAMD3, SAMD9, SAMHD1, SASH3, SCAMP5, SCARA5, SCARB1, SCARB2, SCGB1C1, SCGB1C2, SCHIP1, SCIMP, SCML2, SCML4, SCN1B, SCN9A, SCT, SDS, SDSL, SEC61B, SECISBP2, SEL1L3, SELENBP1, SELENOK, SELENOS, SELL, SELPLG, SEMA4A, SEMA4D, SEMA5A, SEMA7A, SEPHS1, SEPTIN1, SEPTIN6, SEPTIN7, SEPTIN9, SERHL2, SERINC2, SERPINA1, SERPINB9, SERPINF1, SERPINF2, SERPING1, SETBP1, SEZ6L, SFT2D2, SFTPA1, SGCA, SGMS2, SGO1, SH2B3, SH2D1A, SH2D1B, SH2D2A, SH2D3C, SH3BGR, SH3BP4, SH3RF1, SH3TC1, SHD, SHFL, SHISAL2A, SHLD1, SHLD3, SHOC2, SHTN1, SIDT1, SIGLEC12, SIGLEC14, SIGLEC15, SIGLEC6, SIGLEC9, SIPA1, SIRPA, SIRPB1, SIRPB2, SIT1, SKAP1, SLA, SLA2, SLAMF6, SLAMF7, SLAMF8, SLAMF9, SLC10A3, SLC11A1, SLC12A2, SLC12A3, SLC15A3, SLC15A4, SLC1A3, SLC1A4, SLC1A5, SLC22A16, SLC23A1, SLC25A45, SLC27A3, SLC2A8, SLC2A9, SLC31A1, SLC31A2, SLC32A1, SLC35D3, SLC35E1, SLC35F3, SLC37A2, SLC41A2, SLC43A3, SLC47A1, SLC4A3, SLC66A2, SLC6A12, SLC7A5, SLC9A7, SLFN11, SLFN12L, SLFN13, SLFN14, SLITRK4, SLITRK5, SLURP1, SMAP2, SMARCD3, SMIM3, SMIM41, SMIM5, SMOC1, SMOX, SMPD3, SMPDL3B, SNAI1, SNAI3, SNAP23, SNAP91, SNCA, SNN, SNRNP25, SNTA1, SNX20, SNX27, SNX9, SOCS1, SOCS5, SOCS6, SOX4, SP140, SPAG4, SPATS2, SPATS2L, SPDYC, SPHK1, SPIB, SPIN2A, SPIN2B, SPINDOC, SPN, SPNS1, SPNS3, SPOCK2, SPOCK3, SPON2, SPOP, SPR, SPRED2, SPRING1, SRC, SRGAP2B, SRGN, SRPX, SRSF6, ST14, ST3GAL2, ST3GAL4, ST3GAL5, ST3GAL6, ST6GALNAC4, STAB1, STAC3, STAP2, STARD8, STAT4, STEAP3, STING1, STK10, STK11IP, STK17B, STK26, STK3, STK38L, STK4, STMN1, STMN2, STOX1, STX11, STX7, STXBP2, SULF2, SULT1A1, SULT1A2, SULT1A3, SULT1A4, SUPT4H1, SUPT5H, SUSD1, SYCP2L, SYK, SYNGR1, SYTL3, TACC1, TACSTD2, TAGAP, TAGLN2, TAMALIN, TARBP1, TARS1, TARS3, TASOR, TASOR2, TATDN3, TAX1BP3, TBC1D10C, TBC1D9, TBX21, TBXA2R, TBXAS1, TCEAL9, TCF4, TCL1A, TCL1B, TDG, TDRD1, TECPR2, TENT2, TENT4A, TENT4B, TENT5C, TERF1, TEX2, TFEB, TFEC, TFPI, TGFB1, TGFBI, TGFBR1, THAP12, THBD, THEMIS2, TIAM1, TIFAB, TIGIT, TKT, TLCD1, TLCD5, TLE5, TLN1, TLR10, TLR2, TLR3, TLR4, TLR5, TLR7, TLR8, TLR9, TM7SF2, TMC8, TMEM131L, TMEM144, TMEM17, TMEM185A, TMEM201, TMEM210, TMEM268, TMEM273, TMEM40, TMEM53, TMEM71, TMEM86A, TMEM8B, TMEM98, TMIGD2, TMSB4Y, TMT1A, TMT1B, TNF, TNFRSF11B, TNFRSF17, TNFRSF18, TNFRSF1B, TNFRSF21, TNFRSF6B, TNFRSF9, TNFSF13, TNFSF13B, TNFSF14, TNFSF4, TNFSF8, TNFSF9, TNNI2, TNS3, TOGARAM2, TP53I13, TPM1, TPM2, TPTEP2-CSNK1E, TRADD, TRAF1, TRAF3IP3, TRAF4, TRAPPC10, TRAPPC3L, TREM2, TREML1, TREML2, TRIM22, TRIM35, TRIM36, TRIP10, TRPM2, TRPM4, TSC22D1, TSC22D3, TSEN54, TSPAN1, TSPAN13, TSPAN3, TSPAN32, TSPAN4, TSPOAP1, TSPYL2, TST, TTC24, TTC39A, TTYH2, TUBB1, TUBB6, TUBGCP3, TULP2, TUT4, TXK, TXN, TXNDC5, TYMP, UBA7, UBAC2, UBASH3A, UBE2E2, UBE2S, UBE3B, UBL4A, UBXN11, UBXN2A, UCP2, UGCG, UGGT2, UHRF1, ULBP2, ULK1, UNC93B1, UPK3A, USP32, USP7, UTS2, VAMP7, VANGL1, VASH2, VAV1, VAV2, VCAN, VDR, VEGFB, VENTX, VIPR1, VIPR2, VNN1, VPS37C, VSIG4, WAS, WASF1, WBP2, WDFY4, WDR49, WIPF1, WNT10A, XAGE1B, XCL1, XCL2, XCR1, XPNPEP1, XXYLT1, YWHAH, ZAP70, ZBP1, ZBTB1, ZBTB18, ZBTB33, ZBTB46, ZC3HAV1, ZDHHC14, ZDHHC17, ZFAT, ZFYVE26, ZGLP1, ZNF276, ZNF331, ZNF334, ZNF366, ZNF367, ZNF385A, ZNF385C, ZNF438, ZNF521, ZNF556, ZNF589, ZNF672, ZNF710, ZNF778, ZNF80, ZNF831, ZNRF2, ZP1, ZSCAN22, ZSCAN32, ZUP1, ZXDC, ZYX

Column: JEV2-15-e70353-s005.xlsx-Supplementary_Data_-_Table_ST4-Neutrophils_1780
Genes (1723): AATF, ABCA1, ABCA13, ABCB10, ABCG1, ABHD12B, ABHD16A, ABHD2, ABHD3, ABHD5, ABLIM3, ABTB1, ACAP2, ACOT13, ACOT9, ACOX1, ACSL1, ACSS3, ACTN1, ACTN4, ADAM10, ADAM19, ADAM8, ADARB2, ADGRE2, ADGRE3, ADGRE5, ADGRG3, ADM, ADPGK, ADPRS, AFF1, AFF2, AGFG1, AGO4, AGTRAP, AHCTF1, AHSP, AIF1, AKAP10, AKAP19, AKAP8L, AKIRIN2, AKT1S1, ALAS2, ALDH1A2, ALDH3B1, ALOX12, ALOX5AP, ALPK1, ALPL, AMD1, AMN1, AMPD2, ANGPT1, ANKFY1, ANKRD12, ANKRD2, ANKRD22, ANKRD34B, ANKUB1, ANPEP, ANTXRL, ANXA3, AOC2, AP1M2, AP3S2, AP5B1, APAF1, APBB1IP, APMAP, APOA2, APOBEC3A, APOBEC3B, APOC4, APOL2, APPL2, AQP9, ARAP3, ARF3, ARFIP1, ARG1, ARG2, ARHGAP25, ARHGAP26, ARHGAP27, ARHGAP28, ARHGAP30, ARHGAP9, ARHGEF11, ARHGEF2, ARHGEF37, ARHGEF40, ARID3A, ARID4A, ARID4B, ARL11, ARL15, ARL3, ARMH2, ARPC2, ARPC4, ARPC4-TTLL3, ARPC5, ARRB2, ARRDC3, ARRDC4, ARSA, ARSG, ASAH1, ASAP1, ASF1B, ASPH, ASPRV1, ASXL2, ATG13, ATG16L2, ATG2A, ATG7, ATOSB, ATP13A5, ATP23, ATP2B1, ATP2C2, ATP5F1C, ATP6V0B, ATP6V0D1, ATP6V1A, ATP6V1B2, ATP6V1C1, ATP7A, ATP8B4, ATXN1, AVIL, AZU1, B3GNT2, B3GNT5, B3GNT8, B4GALT5, B9D2, BACH1, BAIAP2, BASP1, BATF2, BAX, BAZ1A, BAZ2B, BBC3, BCL2A1, BCL2L11, BCL2L15, BCL2L2, BCL3, BCL6, BCLAF1, BEAN1, BEND7, BEST1, BICD2, BID, BIN2, BIN3, BMX, BOD1L1, BORCS8, BPGM, BPI, BRCA1, BRI3, BRMS1, BSG, BST1, BTBD10, BTBD19, BTG2, BTNL3, BTNL8, C16orf54, C17orf107, C19orf38, C1GALT1C1, C1RL, C1S, C1orf87, C2orf76, C2orf80, C3AR1, C3orf62, C4BPA, C5AR1, C5AR2, C9orf72, CA1, CA4, CABYR, CACNB4, CALB1, CALCOCO2, CALD1, CALR3, CAMKK2, CAMP, CAPN15, CAPN3, CAPZA1, CAPZA2, CARD9, CASC3, CASP1, CASP4, CASP5, CASS4, CATSPERG, CATSPERH, CAVIN2, CBL, CBS, CBX1, CBX4, CC2D2A, CCDC125, CCDC146, CCDC157, CCDC8, CCDC97, CCL3, CCL3L3, CCL4, CCL4L2, CCL7, CCN3, CCNDBP1, CCNE1, CCNJL, CCNL1, CCNT1, CCNY, CCPG1, CCR1, CCRL2, CD14, CD177, CD24, CD300C, CD300E, CD300LD, CD33, CD46, CD55, CD69, CD82, CD83, CD93, CDA, CDC42EP2, CDC42EP3, CDC50A, CDH17, CDH2, CDH9, CDK11A, CDK11B, CDK14, CDK19, CDKN1B, CDT1, CEACAM1, CEACAM21, CEACAM3, CEACAM4, CEACAM6, CEACAM8, CEBPB, CEBPD, CEBPE, CEP19, CEP295, CEP295NL, CEP43, CEP63, CERS5, CERT1, CFAP141, CFAP161, CFAP45, CFAP58, CFAP92, CFAP96, CFL1, CFLAR, CFP, CGAS, CHCT1, CHD2, CHI3L1, CHIT1, CHPF2, CHRAC1, CHRM5, CHRNA10, CHST11, CHST15, CHURC1, CIB3, CIC, CIMAP1B, CKLF, CLC, CLCN4, CLDN10, CLEC12A, CLEC18A, CLEC2B, CLEC4A, CLEC4D, CLEC4E, CLEC5A, CLEC7A, CLEC9A, CLIC1, CLRN1, CLTCL1, CLUL1, CMIP, CMTM1, CMTM2, CMTM6, CNEP1R1, CNPY3, CNTD1, CNTNAP3, CNTNAP3B, CNTNAP3C, COL10A1, COL17A1, COL18A1, COL4A1, COPS3, COQ7, COQ8B, CORO7, COTL1, COX6B2, COX7A1, CPD, CPEB4, CPNE4, CPPED1, CPQ, CR1, CR1L, CREB5, CREBBP, CREBRF, CREG1, CRISP3, CRISPLD2, CRLF2, CRP, CSAD, CSF2RA, CSF2RB, CSF3R, CSGALNACT2, CSK, CSNK1A1L, CSNK1D, CSRNP1, CST7, CSTA, CTDSPL, CTSG, CTSW, CTTN, CUL4B, CWC25, CXCL1, CXCL16, CXCL2, CXCL5, CXCL6, CXCL8, CXCR1, CXCR2, CYB5R1, CYB5R4, CYBB, CYBC1, CYBRD1, CYLD, CYP19A1, CYP1A2, CYP27A1, CYP4F3, CYRIA, CYRIB, CYSTM1, CYTH4, DAAM2, DAND5, DAP, DAPK2, DAZAP2, DCTN1, DDIT3, DDX17, DDX21, DDX3Y, DDX6, DDX60L, DECR1, DEFA1, DEFA1B, DEFA3, DEFA4, DENND1A, DENND2A, DENND3, DGAT2, DGKG, DGKZ, DGLUCY, DHRS12, DHRS13, DHRS7B, DHRS9, DHRSX, DHX34, DLEU7, DMD, DMTN, DMXL2, DNAAF1, DNAAF11, DNAH1, DNAH7, DNAI7, DNAJB12, DNAJB5, DNAJC25-GNG10, DNAJC9, DNM2, DNTTIP1, DOCK2, DOCK4, DOCK5, DOCK8, DOK3, DOK4, DPEP2, DPEP3, DRC1, DRC12, DSC2, DSE, DTX2, DTX3L, DUSP1, DUSP14, DUSP6, DYNC1I1, DYNLRB2, DYNLT1, DYSF, E2F3, E2F4, E4F1, EAF1, ECE1, ECT2, EDEM3, EEIG2, EEPD1, EFHD1, EFHD2, EGF, EGLN1, EGR1, EHD1, EHMT1, EIF1AY, EIF2AK2, EIF4E3, ELANE, ELAPOR1, ELF4, ELL, ELMOD2, ELOVL7, EMB, EMP3, ENKD1, ENKUR, ENO2, EPB41, EPB42, EPC1, EPC2, EPHB1, EPHB4, EPN1, EPN2, EPX, ERBB3, EREG, ERGIC2, ERV3-1, ERVH48-1, ESRRA, ETS2, ETV7, EVI2A, EVI2B, EXOC6, EXOC8, EXTL3, EZH1, F11R, F2RL1, F5, FABP1, FABP2, FAM151B, FAM174A, FAM177A1, FAM20A, FAM3B, FAM3D, FAM53C, FAM76B, FAM8A1, FAM91A1, FAM9B, FANCA, FANCD2OS, FAS, FBRS, FBXL13, FBXL5, FBXO38, FCAR, FCER1G, FCGR1A, FCGR2A, FCGR3A, FCGR3B, FCGRT, FCHO1, FCHO2, FCN1, FFAR2, FFAR3, FGF13, FGL2, FGR, FHIP2A, FKBP8, FKBP9, FLACC1, FLCN, FLII, FLOT1, FLOT2, FMNL1, FNDC3B, FNIP1, FOLR3, FOS, FOSB, FOSL2, FOXO3, FOXP1, FPR1, FPR2, FRAT1, FRAT2, FRMD3, FRMD8, FRY, FTH1, FTL, FUS, FUT4, FUT7, FXYD5, FYB1, G0S2, GAA, GAB2, GABARAP, GABARAPL1, GAGE12B, GALK1, GALNT14, GALR2, GATA1, GCA, GCM1, GCNT7, GDAP1, GDF15, GDPD3, GFAP, GFI1B, GGT1, GHRL, GJD4, GK, GK3, GKN2, GLI1, GLIPR1, GLT1D1, GLUL, GLYR1, GMFB, GMPR2, GNA11, GNA13, GNAI2, GNAI3, GNAT2, GNG10, GNG11, GNG5, GNLY, GNMT, GOLGB1, GOLM1, GOLM2, GOLT1B, GP1BB, GP6, GP9, GPCPD1, GPD2, GPR107, GPR108, GPR137, GPR141, GPR157, GPR162, GPR183, GPR27, GPR84, GPX3, GRAMD1C, GRB2, GRINA, GRK2, GRK6, GRK7, GRN, GRTP1, GSDMD, GSTCD, GTF2H2, GTPBP1, GYPA, GYPB, GYPE, GZMB, H1-2, H1-6, H2AB1, H2AC14, H2AC19, H2AC20, H2AC6, H2AC7, H2AZ1, H2BC11, H2BC13, H2BC15, H2BC18, H2BC21, H2BC4, H2BC7, H2BC9, H3-3A, H3-3B, H3-5, H3C10, H3C13, H3C4, H3C6, H4C1, H4C15, H4C16, H4C2, H4C6, H4C8, HACD4, HAL, HAPSTR1, HAUS2, HAUS4, HBA1, HBA2, HBB, HBD, HBE1, HBG2, HBM, HBQ1, HCAR2, HCAR3, HCK, HCLS1, HCST, HDAC4, HDAC5, HDAC7, HDC, HEBP2, HECW1, HECW2, HEMGN, HERC3, HES2, HEY1, HGD, HHEX, HIF1A, HIP1, HIVEP1, HK3, HLA-B, HLX, HM13, HMBS, HMGCR, HNRNPC, HORMAD1, HOXA2, HP, HPCAL1, HPSE, HRH2, HSBP1, HSD17B11, HSPA1A, HSPA6, HYAL1, HYAL2, HYCC2, ICAM1, ICAM3, ICAM4, ID1, IER2, IFFO1, IFI16, IFI44, IFI6, IFIH1, IFIT1, IFIT1B, IFIT2, IFIT3, IFIT5, IFITM1, IFITM2, IFITM3, IFNAR1, IFNAR2, IFNG, IFNGR1, IFNGR2, IFRD1, IFT56, IGF1R, IGF2R, IGLL1, IGSF23, IGSF6, IKBIP, IL10RB, IL13RA1, IL17RA, IL18RAP, IL1B, IL1R1, IL1R2, IL1RAP, IL1RN, IL3RA, IL40, IL6R, IMPA2, IMPDH1, INAFM1, INKA2, INPP5D, INSL3, INTS3, IP6K1, IPMK, IQANK1, IQCE, IQCN, IQGAP1, IRAG1, IRAK3, IRF1, IRF2BP2, IRF2BPL, IRF9, IRS2, ISL2, ITCH, ITGA5, ITGAM, ITGAX, ITGB2, ITGB3, ITM2B, ITPK1, ITPRIP, ITSN2, IVNS1ABP, IYD, JAML, JARID2, JDP2, JMJD1C, JPT1, JUNB, KATNBL1, KATNIP, KAZN, KCNC1, KCND1, KCNE3, KCNJ15, KCNJ16, KCNJ2, KCNK7, KCTD19, KDM6B, KEL, KIAA0040, KIAA0232, KIAA0319, KIAA0319L, KIAA0753, KIAA0825, KIF13A, KIF27, KIF9, KLF1, KLF6, KLHL15, KLHL2, KLHL21, KLHL24, KLK2, KMT2C, KMT2D, KPNA1, KPNB1, KREMEN1, KRT26, KRTAP12-3, KXD1, LAMB3, LAMP2, LAMTOR4, LAPTM5, LASP1, LBR, LCN2, LCOR, LCP1, LDHC, LEP, LETM2, LGALS9C, LGALSL, LHFPL5, LILRA2, LILRA5, LILRA6, LILRB2, LILRB3, LIMK2, LIN7A, LINGO3, LIPN, LITAF, LLPH, LMF2, LMTK1, LMTK2, LOC102724560, LOXL3, LPP, LRG1, LRIF1, LRP10, LRRC25, LRRC4, LRRK2, LSP1, LTB4R, LTBR, LTF, LY6G6F, LY6K, LY96, LYN, LYPD8, LYSMD2, LYST, LYZ, MAB21L3, MACROD2, MADCAM1, MAFF, MAK, MALL, MAN2A2, MAN2B2, MANSC1, MAP1LC3A, MAP1S, MAP2K3, MAP2K4, MAP2K6, MAP3K11, MAP3K12, MAP3K2, MAP3K8, MAP7, MAP7D1, MAPK14, MAPK3, MAPKAP1, MAPRE3, MARCHF5, MARCHF7, MARCKS, MAST3, MASTL, MBD6, MBOAT2, MBOAT7, MCEMP1, MCL1, MCOLN1, MCTP1, MCTP2, MDK, MDM2, MED13L, MED22, MED25, MED8, MEF2B, MEF2D, MEFV, MEGF9, MEMO1, METTL22, MFAP3L, MFN2, MFSD1, MFSD11, MFSD2B, MGAM, MGAM2, MGAT1, MGRN1, MIA, MICAL1, MICAL2, MIDEAS, MIDN, MIEF2, MIER1, MINDY1, MISP3, MKLN1, MKRN1, MLKL, MLLT1, MLX, MME, MMP25, MMP8, MMP9, MNDA, MOB3A, MOGAT3, MON2, MOSPD2, MPL, MPO, MPP1, MPPE1, MPZL1, MPZL2, MPZL3, MROH8, MRPL44, MRTFA, MS4A3, MSL1, MSL3, MSN, MSRB1, MT1M, MTARC1, MTF1, MTHFS, MTMR10, MTMR3, MTX1, MUSTN1, MVP, MX1, MX2, MXD1, MXD3, MYADM, MYL9, MYLIP, MYLK, MYO1F, N4BP1, NACC1, NADK, NAIF1, NAMPT, NAT14, NATD1, NAV3, NBEAL2, NBN, NBPF10, NBPF14, NBPF26, NCF1, NCF2, NCF4, NCKAP5L, NCOA2, NCOA7, NDST1, NECAB2, NECTIN4, NEDD9, NEU1, NEXN, NFAM1, NFE2, NFE2L1, NFIL3, NFKB2, NFKBIA, NFKBIZ, NFXL1, NFYC, NHS, NHSL2, NIBAN1, NINJ1, NKG7, NKX3-1, NLRC4, NLRP12, NLRP3, NLRP6, NME8, NMI, NOCT, NOD2, NOTCH1, NPC2, NPEPL1, NPL, NPR3, NPTN, NQO2, NR4A2, NR5A2, NR6A1, NRBF2, NRN1, NRROS, NRXN1, NSUN7, NTNG2, NUAK2, NUCB1, NUDT16, NUDT5, NUFIP2, NUMB, NUP214, NUP58, OAS3, OASL, OAT, OAZ2, OCLN, OGFR, OGFRL1, OLAH, OLFM4, OPHN1, OPLAH, OPRL1, OR10H1, OR10Z1, OR11G2, OR52K1, OR52K2, OR5A1, OR6N2, OR7C1, ORM1, ORM2, OSBPL11, OSBPL2, OSBPL6, OSCAR, OSM, OTULINL, OTX1, P2RY13, P4HA2, PACSIN2, PADI2, PADI4, PAEP, PAK1, PANX2, PAPLN, PARP14, PARP8, PARP9, PBX2, PCDHB13, PCMTD1, PCOLCE2, PCP2, PCSK5, PDE4B, PDLIM7, PDZD8, PDZK1IP1, PEAK3, PECAM1, PELI1, PELI2, PF4, PF4V1, PFAS, PFKFB3, PFKFB4, PGAP6, PGCKA1, PGD, PGLYRP1, PGM5, PGS1, PHACTR1, PHC2, PHF12, PHF21A, PHF24, PHF3, PHIP, PHKG1, PHLPP1, PHOSPHO1, PI3, PIAS4, PICALM, PIGB, PIK3CA, PIK3CD, PIK3R5, PILRA, PILRB, PIM3, PINK1, PIP4P2, PIP5K1A, PISD, PITPNM3, PKN1, PKN2, PLAAT1, PLAU, PLAUR, PLB1, PLBD1, PLEK, PLEKHM1, PLEKHO1, PLEKHO2, PLIN3, PLIN5, PLOD1, PLPPR2, PLXDC2, PLXNC1, PMAIP1, PNN, POLM, POM121C, PPBP, PPIF, PPM1D, PPM1F, PPM1M, PPP1CB, PPP1R12B, PPP1R15A, PPP1R15B, PPP1R18, PPP1R3B, PPP2CA, PPP3R1, PPP4R1, PPP4R4, PPT1, PRAM1, PRDM1, PRDM5, PRG3, PRKACA, PRMT2IP, PROK2, PROSER3, PROX2, PRR13, PRR33, PRRG2, PRRG4, PRSS57, PRTN3, PRUNE2, PSENEN, PSMB10, PSMB3, PSMB8, PSMD6, PSME1, PSME3, PSTPIP1, PSTPIP2, PTAFR, PTEN, PTGER2, PTGS2, PTK2B, PTP4A1, PTP4A3, PTPN12, PTPRE, PTPRJ, PTPRN2, PVALB, PXN, PYCARD, PYGL, QPCT, QTGAL, R3HDM4, RAB11FIP1, RAB2A, RAB32, RAB33B, RAB35, RAB36, RAB3D, RAB43, RAB44, RAB4B, RAB5C, RAB7A, RAB8B, RABGEF1, RAD23B, RAF1, RALB, RALY, RAMACL, RAMP3, RAP1A, RAP1B, RAP1GAP2, RAPGEF2, RAPGEFL1, RARA, RASGRP4, RBCK1, RBM17, RBM39, RBMXL1, RBP7, RC3H1, RELB, RELL1, RELT, REM2, REPS2, RESF1, RETN, RETREG2, REV3L, RFX1, RFX2, RGL4, RGS6, RHAG, RHBDF2, RHBDL2, RHCE, RHD, RHOA, RHOB, RHOG, RHOQ, RIGI, RILP, RILPL2, RIN3, RIOK3, RIPK2, RIPK4, RIPOR1, RIPOR2, RLIM, RNASE2, RNASE3, RNASEK, RNF103-CHMP3, RNF111, RNF138, RNF141, RNF149, RNF185, RNF19B, RNF24, RNF40, ROCK1, ROPN1L, RP2, RPL3L, RPN1, RRAGC, RRAGD, RRM2B, RRP12, RSAD2, RUBCNL, RYBP, S100A11, S100A12, S100A4, S100A6, S100A8, S100A9, S100P, S100Z, S1PR4, SAA2, SAMD15, SAMSN1, SAP25, SAT1, SBK2, SCAF1, SCAF11, SCAP, SCGB1C1, SCGB1C2, SCRN3, SCYL1, SDCBP, SDHB, SDK1, SEC14L1, SEC14L5, SEC61A2, SECISBP2, SEL1L, SELL, SEMA4B, SENP6, SEPTIN5, SERPINA1, SERPINB1, SERPINB10, SF3A1, SF3B4, SGK1, SGTA, SH2B3, SH3BGRL3, SH3BP2, SH3BP5L, SH3GL1, SHE, SHISA4, SHISA5, SHKBP1, SHLD3, SHOC2, SHOX2, SIGLEC5, SIGLEC9, SIPA1L1, SIPA1L2, SIRPA, SIRPB1, SKAP2, SKIL, SLA, SLBP, SLC11A1, SLC12A6, SLC12A9, SLC15A4, SLC16A3, SLC1A5, SLC22A14, SLC22A15, SLC22A4, SLC25A37, SLC26A8, SLC2A14, SLC2A3, SLC31A1, SLC36A1, SLC39A1, SLC40A1, SLC44A2, SLC45A4, SLC48A1, SLC49A3, SLC49A4, SLC4A1, SLC67A1, SLC6A12, SLC6A6, SLC6A8, SLC71A2, SLC75A1, SLC9A8, SLC9D1, SLCO1A2, SLCO4C1, SLF1, SLFN14, SLPI, SLX1B, SMNDC1, SMPDL3B, SNIP1, SNN, SNRK, SNRNP48, SNX11, SNX18, SNX20, SOCS3, SON, SORL1, SP1, SP100, SPACA7, SPAG9, SPANXN4, SPARC, SPATA1, SPATA2L, SPDYE16, SPDYE2, SPG21, SPI1, SPINK8, SPNS3, SPOCD1, SPOPL, SPRR2G, SPTA1, SPTY2D1, SQOR, SRA1, SRF, SRGAP2, SRGAP2B, SRGN, ST20-MTHFS, ST3GAL2, ST3GAL4, ST3GAL6, STAG1, STAG2, STARD10, STAT3, STAT5A, STAT5B, STAT6, STAU1, STEAP4, STIM1, STK10, STK17B, STON1, STPG4, STRN4, STX10, STX11, STX3, STX7, STXBP2, STXBP5, SULF2, SUPT4H1, SUSD6, SYAP1, SYCE3, SYK, SYNJ2, SYP, TACC1, TAF10, TAFA2, TAGAP, TALDO1, TAOK1, TAOK2, TAP2, TARM1, TASL, TBC1D14, TBC1D15, TBC1D22A, TBC1D3, TBXAS1, TCF25, TCIRG1, TCP10L, TCP11L2, TCTN1, TDRD7, TECPR2, TEDDM1, TEK, TENM1, TENT4B, TENT5A, TFEB, TFPI, TFRC, TGFA, TGFB1, TGFBR1, THBD, THEMIS2, THOC5, TIAM2, TIGD3, TKT, TLCD2, TLN1, TLR1, TLR2, TLR4, TLR5, TM6SF1, TMBIM4, TMBIM6, TMCC1, TMCC3, TMEM120A, TMEM130, TMEM131L, TMEM140, TMEM154, TMEM165, TMEM213, TMEM63C, TMEM71, TMLHE, TMOD2, TMPPE, TNF, TNFRSF10C, TNFRSF12A, TNFRSF14, TNFRSF1B, TNFRSF9, TNFSF13B, TNFSF14, TNKS, TNS1, TOLLIP, TOM1, TOP1, TOPORS, TPD52L2, TPST1, TRABD, TRAPPC3L, TREM1, TREML2, TREML4, TRIB1, TRIM25, TRIM34, TRIM58, TRIOBP, TRPM6, TSEN34, TSPAN16, TSPAN2, TSPO2, TST, TTLL3, TTR, TUBA8, TUBB1, TWF2, TXN, TYK2, TYMP, TYRO3, TYROBP, TZMP1, U2AF2, UBA1, UBC, UBE2A, UBE2D3, UBE2E3, UBE2J1, UBE2L6, UBE2R2, UBE2W, UBN1, UBTD1, UGCG, UGT1A1, UPB1, UPF2, USF1, USP10, USP15, USP3, USP32, USP9X, VAV1, VDR, VEPH1, VMP1, VNN2, VPREB1, VPS18, VPS37C, VPS4B, VSIG10, VSTM1, WBP1L, WBP4, WDFY1, WDFY4, WDR1, WDR26, WDR47, WDR73, WNK1, WNK2, WWC3, WWP2, XKR8, XPC, XPO6, XRCC2, YIPF1, YIPF3, YPEL3, YPEL5, YRDC, YTHDC1, YWHAB, ZBED1, ZBED11, ZBTB18, ZBTB21, ZBTB37, ZBTB43, ZBTB44, ZBTB7B, ZC3HAV1, ZCCHC2, ZDHHC19, ZFHX2, ZFYVE16, ZNF107, ZNF20, ZNF219, ZNF267, ZNF394, ZNF438, ZNF486, ZNF516, ZNF592, ZNF646, ZNF66, ZNF695, ZNF713, ZNF775, ZNF780A, ZNFX1, ZNG1E, ZXDC
